Paper: PMC1896017
Gene lists read by software from the paper's tables and supplementary files (Rummagene). Names were converted to human gene symbols, whatever the organism studied; row order is not kept.

Column: gb-2007-8-4-r54-S3.xls-ListOFgenes-Gene_Symbol
Caption: common genes for the VILI example with GO and KEGG annotations. Additional data file **3**  Additional data file 3Common genes for the high-fat diet example with GO and KEGG annotations  Click here for file
Genes (180): ABHD5, ACP1, ACSL1, ACTR10, ADGRE1, AKAP1, AKAP9, AMD1, ANTXR2, ANXA4, ARHGAP5, ARL1, ARL8B, ATF3, ATP5ME, AUH, AZIN1, BCL6, BOLA2, BZW1, CALM1, CCNG1, CELF2, CHI3L1, CLCN3, COPB2, COPS7A, CPD, CPT1A, CRKL, CTSB, CTSC, CTSS, CTTN, CXCL2, DCPS, DDX3X, DENND5A, DLST, DNAJC8, DUSP16, DYNC1I2, EBF1, EGR1, EIF1AY, EIF2B5, EIF4G1, ENSA, EPAS1, ERRFI1, ETFDH, EVI2A, FBXO9, FBXW11, FGL2, FLI1, GHITM, GHR, GNA13, GNB1, GNL3, GNS, GPD2, GUSB, HDC, HMGCS1, HOXA6, HSD11B1, HSD17B4, HSD17B8, IDI1, IL6ST, IMPACT, IPO5, IQGAP1, JUP, KCNA5, KCTD12, KLF7, KLF9, KPNA3, KPNA4, LAMTOR5, LDLR, LEP, LGMN, LITAF, LST1, MAF, MAP2K5, MAPKAPK2, MARCKS, MARK2, MEST, MOB1A, MORF4L2, MPDZ, MRPS5, MSN, MYO10, NAA15, NAP1L1, NEDD1, NFIX, NFKBIZ, NNAT, NONO, NR3C1, NRIP1, NUCKS1, NUDT4, NUP50, OGN, OGT, PDIA6, PEG3, PMP22, PPM1B, PPP6C, PRKAR2A, PRKCB, PRM1, PROCR, PRPF39, PSAP, PTGER3, RAB10, RAB14, RAB5A, RAD23A, RARA, RARRES2, RBM18, RGS2, RGS5, RNF103, RNF2, ROS1, RPL12, RPS6KB1, RPS6KC1, SCD5, SEMA4B, SEPTIN10, SERF2, SFPQ, SLPI, SNCG, SRPRA, SRSF1, SSR1, SSR3, ST3GAL3, TAPBP, TBC1D22A, TCEA1, TGOLN2, THRSP, TKT, TMEM9B, TNFAIP1, TNFRSF1B, TOLLIP, TRAPPC12, TSR1, TXNDC17, UBD, UBE2E1, UBE2O, UBL5, UCP1, UGDH, USP14, VKORC1, WNK1, XPOT, YWHAG, YWHAH, YWHAQ, ZBTB20
